Paper: PMC12998095
Source: Rummagene, which extracts columns of genes from supplementary tables. Genes are given as human symbols even where the study used another organism, and not in the table's order.

Column: 13062_2026_739_MOESM2_ESM.xlsx-Supplementary_Table_4-Unnamed_3
Genes (28): ACSS1 AEBP1 CALD1 COA1 CRISPLD2 CSRP2 DNAJB14 FKBP7 FXYD1 IGFBP7 LAMC1 LBH LHFPL6 LPP MPV17 NBL1 NENF NEXN NUPR1 PDGFRB SEC23A SMDT1 SOD3 SORT1 TRAM1 UQCRB ZEB2 ZFR
